Source: Rummagene, which extracts columns of genes from supplementary tables. Genes are given as human symbols even where the study used another organism, and not in the table's order.

Genes (6): TNF, CXCL8, IFNG, IL1B, ACTB, IL10
Column: fmicb-10-01681.nxml--Genes1
Caption: tumor necrosis factor-alpha; IFNG, interferon-gamma; IL10, interleukin 10 and reference gene are shown in **Table 2**  Sequences for real-time PCR primersACTBIL1BIL8TNFAIFNGIL10

Paper: PMC6668501
